Source: Rummagene, which extracts columns of genes from supplementary tables. Genes are given as human symbols even where the study used another organism, and not in the table's order.

Genes (5): FTO, ALKBH5, METTL13, METTL16, METTL14
Column: 42003_2026_11239_MOESM4_ESM.docx-2-Fig_1_E_mRNA_expression_Fold_change; 42003_2026_11239_MOESM4_ESM.docx-3-Fig_1_G_Protein_expression_Fold_change

Paper: PMC13755424
